Paper: PMC6116012
Gene lists read by software from the paper's tables and supplementary files (Rummagene). Names were converted to human gene symbols, whatever the organism studied; row order is not kept.

Column: genes-09-00416.nxml--Protein
Caption: (e.g., Pol τ, FANCM, the E3 ubiquitin-protein ligase TRAIP, the ATP-dependent DNA helicase Srs2) (**Table 1**)  Sequence alignment of PIP-boxes for which binding affinities and/or crystal structures with PCNA are available. Binding affinities are represented as dissociation constant (Kd). The values are not fully comparable due to variable methods and conditions in which they were obtained, as well as different peptide length/sequence. When available, more than one binding affinity from different publications is indicated. The following binding assays were employed: isothermal titration calorimetry (ITC) [10,19,22,27,33,34,35,36,37]; surface plasmon resonance (SPR) [21]; fluorescence polarization assay (FPA) [20]p21Pol δ p68FEN1PAF15ZRANB3UHRF2Cdc9DVC1TRAIPFANCMRNASEH2BPARGPol ηPol κPol ιSrs2
Genes (10): RNASEH2B, PARG, TRAIP, TCEAL1, FEN1, UHRF2, ZRANB3, SPRTN, FANCM, PCLAF
